Paper: PMC4904096
Source: Rummagene, which extracts columns of genes from supplementary tables. Genes are given as human symbols even where the study used another organism, and not in the table's order.

Column: JDD2016-6459280.nxml--Code
Caption: The kinetic data for the diclofenac sodium ODFs are shown in **Table 8**  Drug release kinetic models of diclofenac sodium ODF formulationsK 0F1F2F3F4F5F6F7
Genes (5): ATP5PF, F2, F3, F5, F7
